Paper: PMC8620631
Gene lists read by software from the paper's tables and supplementary files (Rummagene). Names were converted to human gene symbols, whatever the organism studied; row order is not kept.

Column: 12882_2021_2606_MOESM4_ESM.xlsx-DE-miRNA_and_Target_genes-Unnamed_1
Caption: predicted 1221 target genes for the DE-miRNAs and have listed them in Additional file **4**  Additional file 4: Supplemental Table S4. Predicted Target genes of candidate DE-miRNAs
Genes (1209): YWHAH CERK AGO1 TM4SF1 CD46 EIF5 HERC4 STBD1 ENO2 RPS6KA4 CSNK1G2 CBX5 CELSR1 MCCC2 NETO2 TLE4 RAB10 SLC49A4 EPB41 AHNAK SARM1 ZFYVE9 ARHGDIA CCDC6 ATXN10 TARBP2 SMG1 CACUL1 RTL8B SSR1 SLC39A1 PAWR TUBA1C LSM5 SLC7A5 QPRT SRRM1 ATXN7L3B SUMF2 EP300 SMARCA2 PHF23 ANXA2 PCDHAC2 HIF1A DCTN2 S100A10 EIF4H LATS1 PDZD8 ITPR1 EDARADD PLEKHB2 PRP4K DMPK DICER1 RHOBTB3 NRBP1 GATAD2A MAFK POLR1F INPPL1 RIC1 OSTC NCAPD2 MYCBP2 TBC1D13 PBXIP1 RAD23B ACVR1B RTKN FOXJ3 SPIRE1 EEA1 XPOT MRPL17 PTGES3 PCDHA2 RASSF5 LDHA DCAF6 STX3 TMEM268 IER2 ACO1 HLA-B TXLNA SLC31A1 NME1 JAGN1 ACTR2 ABCC5 GPR107 ZRANB1 ARFGEF1 TUBB SIN3B CYB5R3 KCTD10 SUPT4H1 NIPBL ATXN7L3 TBC1D20 CPEB2 KCNJ8 ZNF280B PURB QKI ETS1 NRAS SLC36A1 ATP13A3 MTAP CPD MOB3A ZKSCAN1 PDE8A VAT1 ZCCHC14 AFDN TATDN2 BNIP3L RAB7A CLTA EIF4EBP2 MLXIP SEMA3C FNDC3A PPP2R1A AP2A1 BAX CDKN1A PELP1 SLFN11 CNOT12 PMAIP1 NCKAP1 USP42 SETD2 CRCP TRAF6 DYRK1A LPIN1 SMAD3 ATF5 CXXC5 TLN1 CDCA7L MAPK9 MTCL2 SLC20A2 ZC3H7B MAPK1 CASP8 UBE2L3 HDAC4 PPP1R14B BCL2L11 ATP6V1B2 COP1 RPL15 UBE2A DSG2 PKP4 KMT2E ABI2 GAA CNOT1 TRIM36 AMOTL1 COX11 PITRM1 PPIF SHOC2 SPIN1 RAVER1 FAM120A PRDM6 SUGT1 OBI1 REXO1 SUN1 SEPTIN9 NFE2L2 PTK7 CSRP2 HTT DCTN4 FANCI RIOX1 STOM ZNF124 PTBP1 MRPL57 VPS13D CDC23 OCRL PLS1 GTPBP2 USP9X SLC39A10 ABCF3 RCCD1 EEF1G NAPG TRIP10 ATM SMAD2 FITM2 RACGAP1 MRGBP CCDC85C RNF213 BACE1 PGPEP1 SBNO1 COL12A1 ATF7 RBMS1 PPRC1 PCDHA9 EIF4G1 TRIM37 FAM107B ZNF106 AMD1 ITPRIPL2 SPTLC2 PAX9 RPL17 ZC3H4 RNF167 ELK4 ANKIB1 FBXW2 CASP2 PDK1 MNT ACLY MRS2 TFRC GPATCH8 DOCK9 CLINT1 ZCCHC24 CPSF6 SNX27 RSBN1 RNF13 COMMD6 TRPC4AP GTF2A1 DNAJC5 NUDCD3 FNIP2 KRABD5 KMT5B RFX5 C6orf136 ALKBH3 KRT10 CGGBP1 SLC44A2 ERC1 ZNF514 DDX5 GIT1 BECN1 ARPC5 MYC TACC1 ACSL4 HPRT1 RPL28 C3orf38 ILF2 PAQR3 ASB1 TRIM11 NDUFB10 CDCA7 KIF18B SIX4 MRPL18 SCAMP3 CAMSAP1 CTSA NLRX1 C5orf24 MKLN1 SEC24A ERH YBX3 ATG14 PFKP DOCK4 HDGF FBXW11 TRIP13 ATP2A2 SPTBN2 SLC25A36 ZNF521 UBE3C WNK1 RREB1 HLA-E MARCKSL1 UBA3 CUL3 SMURF2 NEURL4 NAA50 PPP1R9B AGPAT5 SLC38A2 FKBP1A RTL10 PDIA6 ACTG1 EFHD2 TNFRSF10D BRCA1 SRGAP1 AP3B1 ARL4A UBR5 DDT NAP1L4 KCTD3 NUP210 POLR1B MTUS1 MTHFR DOP1B TBC1D15 DUSP4 NLK LIMS1 DPF2 CENPF COX20 GTPBP4 SRSF6 SCAF8 PHACTR2 STX12 TSPYL2 MDK EIF4E OTUD4 FBXL19 TNK2 RANBP9 TSLIG2 POFUT1 LPGAT1 MIMS2 MED24 KARS1 SUB1 PCGF5 PLPP1 PISD FAM47E-STBD1 ACAA1 LMBR1L KLF9 MPPE1 BOLA2-SMG1P6 IRAK1 FCGRT GSK3A TUFT1 APP BTF3 RO60 EIF5B PCDHA8 SMNDC1 PA2G4 ANO8 SF3B1 DYNC1H1 ATOSA BLMH MSMO1 FBXO11 EGR1 ZNF12 LAMP2 LYPLA2 DDHD1 CRKL IPO7 GOLGA3 PCBP1 SNTB2 ANXA4 HYOU1 AZIN1 UCP2 LUC7L3 APC ARL2 MAP3K20 DYNLRB1 BCAM THOC2 PHC3 IRF2BP2 UBTD2 MFN1 DDX46 GPI ENTREP3 ZFC3H1 HDAC7 KCNC4 LRRC8B EDEM3 PIK3R4 PCBP2 MYO1C CDK5R1 CNOT6L PLXNA2 WDR26 GOLGB1 LDLRAP1 GRK2 SMG5 TAF8 MIDN MRTO4 DMTF1 GLYR1 TYW2 SINHCAF UBC PAFAH1B1 KIF5B GLI3 AGO2 SNX18 QSER1 TIMM50 ALKBH5 ARID1B REEP4 PIK3R1 TOGARAM1 PAICS ZFHX3 KPNA6 CBX7 PARP6 EFEMP1 RPS6KA2 XKR8 SPOCK2 NARS1 TBPL1 SRM FOXK2 CNOT10 WDR48 DCAKD CAST ATP6V1G1 RAD9A MCFD2 RPS6KA3 NPTN FDFT1 RBM15B ATP6V1C1 PCDHA1 ZNF146 BSCL2 MTSS2 KHDRBS1 TENT4A KIF1C NBR1 FBL SAR1A ATXN2 POLE USF1 PAPOLA KAT6A BLTP2 CAPNS1 RPLP0 USP22 ACACB TOMM40 NOLC1 MBNL2 PANK2 ZBTB5 BEGAIN RPRM TSPAN4 ZNF92 NPC2 ARPC1B SKIL UBE2B ANKRD13B TRIM32 MET MGRN1 MAPK8 EZH1 EIF4A1 LRRC59 SERPINE1 TUBA1B ZBTB33 KRR1 PPM1A ALDH5A1 E2F6 MBD2 SPPL3 RCHY1 SNRPC EMP2 PRMT6 TOMM34 ARHGEF10 RNF139 CLCN6 UFSP2 NAT9 STRN3 SLC39A14 DGCR2 IL1A N4BP1 GNPDA1 EOGT AGO3 WSB1 RCE1 BTBD1 ATP6V1A SF3B3 SSH1 PRDX5 HSPA5 VPS52 WASHC4 CC2D1B DENND5B GABARAPL1 DAB2 RAD21 RWDD1 ROCK2 DDX17 AARS1 ADIPOR1 MSI2 ARID2 PFAS DCAF12 ZBED6 FHL1 USP6 ZDHHC17 KDM6B BMAL2 TRAFD1 CS DPY30 SP1 TMEM94 IFI44L TRAK2 SATB1 SLC25A17 TRAPPC11 DAGLA BRD9 FBXO21 UACA PDSS1 ATG9A NUCLEOLIN ABHD2 ZNF101 SMURF1 MTHFD2 PPP1R12C TMED2 GLE1 YWHAQ USP16 SLC29A1 CALM3 STAT1 NOD1 ACP1 MRM2 ZMAT3 ANKH PCDHA12 ARPC4 DAZAP2 MEF2D BSN CORO1C PHF3 ZNF440 SCAMP5 LHFPL2 STK4 GPRC5A POU2F1 CSTF2T PCDHA5 WIPI2 NACA ATP5MC2 LDLR HK1 PSENEN SPRED1 GET4 MBNL1 SSX2IP SESN2 CHMP7 TRIO HNRNPC YTHDC1 EPB41L4A TRAF3 SLC25A37 BBC3 PREPL FAM199X ABL2 PDXK GLMP DLD GRINA TJAP1 PCDHA11 TNPO1 SHISA5 VPS50 TEX261 MTPN RNF4 GNAQ C11orf58 ALG3 RAB31 CLSTN1 FNBP1 CREBZF SATB2 RCN2 MYL12B EPN1 TMEM184B ZNF217 DPYSL2 SOCS5 APH1A AKAP11 RNF122 RTL8C RBM14-RBM4 MED26 U2AF2 TBC1D10B GOLGA8A TMEM33 XIAP TMF1 DNM1L HELLS LCP1 PAM HYCC1 VAPA BRWD3 CAPN7 EPDR1 KDM5C ESYT1 RBM14 BTBD7 TMEM138 LPP CCT2 PABPN1 MTREX FAT1 MACIR PCDHAC1 ADARB1 RND3 PLCG1 POGK GATM DIPK2A TBCB NEDD4 UBE2D3 PPM1F ZC3H11A PSMB3 PRELID3B MYO1D NDC1 ANKRD28 PCDHA13 BRI3BP CTDSPL MFN2 MRPS27 PHC2 IRX2 ANGEL1 METAP1 PPIL2 FBXL20 PPM1G PTP4A1 CUX1 UBE2R2 ZNF652 PCDHA10 LANCL1 PRKDC SPTAN1 PFN2 DHDDS ARID1A GPAT4 PALLD ALDH9A1 SPARC ATG5 SLC35E2B MADD STXBP1 DCAF8 PPWD1 HEG1 EPHB4 ARMC1 ARPC3 EI24 RDX S100A11 STK24 CAPRIN1 ZNF768 TIMM29 PDE7A EIF4E2 KMT2C DAAM1 TFDP1 PIP4K2C PHB2 TUBA1A VEZT APEX2 CENPB KDSR ADAM10 HIC2 AHCY THAP1 ZBTB4 TMEM203 NAPA HMGA2 GIGYF1 CELSR2 NT5DC3 LARP1 FAM32A ZNF700 SLC25A29 PTPN12 SSH2 PAK2 LUZP1 RAP2B CALU DYRK2 HADHA NFYC GSK3B LRCH1 MINK1 BNIP2 BTG2 HMG20A PPP4R3A AHRR MOV10 AKT2 ZFHX4 SON ARL5B RBFOX2 IPMK CDC42SE2 NAA25 HSPG2 NSD2 THY1 KIF5C PLEKHG2 YWHAZ URI1 LMAN2L SEPTIN8 CDC42SE1 SAMD12 CSDE1 SETD5 PSAP TNS3 UBE2Q1 SF1 CCND1 TPM4 SLC44A1 AGPS HDHD2 UTP18 UBR3 ZDHHC5 PTAR1 EXOC6 PPT2 RGL1 CSNK1E ARID4B HMGA1 NAA40 TRIM3 PPP1CA SDF4 PRXL2A RAB4B UBQLN2 TAOK1 PRKAA1 PNKD TP53 CDC25B PXN JMY STARD4 EPHA4 AGAP3 IGF2BP3 UBE2G2 CAPZB BICD2 ELOA CYSTM1 ENSA RBM33 COL5A1 SLC35F2 EIF4G2 OSER1 IARS1 IQGAP1 AP2B1 MRPL1 PSAT1 PTPA SFXN2 EDRF1 ZNF638 TNRC6B STARD7 ARL1 ZBTB42 NUCKS1 RAB13 COL1A1 M6PR MEF2A BTBD9 TPT1 SCML1 TMEM14C ORMDL3 BASP1 JUP ZNF827 NPTX1 ETHE1 NFAT5 POLR2F SPTSSA ZWILCH CELF2 ZBTB18 PAFAH1B2 MAP2K1 CERS5 EIF4B DTNA PUM2 CKAP5 PCDHA3 G3BP1 PTEN ZNFX1 OXA1L EP400 THAP6 EMSY IRS2 SLC9A6 PTPN11 PCNP CDC42 ELN SCML2 SLC25A44 TAGLN2 LASP1 PCMTD1 VTA1 PNPLA6 ARL5A GPD2 TMEM214 HP1BP3 PPP2CB FKBP10 ZNF326 GATA2 FBXO31 YEATS4 ARHGAP1 CCDC86 B2M PANK3 MECP2 NCOA7 COPS8 DCUN1D1 KTN1 LSS SLC37A4 ZNF570 SIK3 PTPN3 RPS23 DIMT1 GRB2 SLC25A32 UBFD1 ATP6V0B SLC41A1 WDR83OS RTN4 OAZ1 HIVEP2 RASSF3 NACC2 ACER3 MLYCD NDEL1 CYREN MLLT6 TMEM178B EPC1 KDM3B TNRC6A PPP1R18 AP2M1 PCDHA6 RBAK KAT7 PCDHA4 RNH1 CEP170B GOT2 HLA-C ULK1 ARF5 RBBP4 CCDC97 ADD1 TMEM219 ZNF622 LRRC58 EIF2S3 ZNF430 SOD2 PTGR3 RBM4 NSD3 FGF2 DIAPH1 PDCD4 CCDC14 KHNYN TMEM41B ARPP19 TCF4 SLC25A23 PGRMC2 PDCD6IP ARHGAP12 ALG8 PRRC2B CBX4 MYO18A AQR GPR157 HAPSTR1 STRIP1 ATRX CAPN2 SET UBE2Z YWHAE CRYBG1 B4GALT4 ELOF1 GDI1 MT1G ZFP36L1 TCP1 C1orf198 BSDC1 ICOSLG ANAPC13 LIN28B FEM1B NDFIP1 PEA15 RNF24 SEC11A RPL5 DVL3 MT2A SUMO3 SSU72 STEAP3 NIPA1 SSRP1 SACS HIPK3 FABP5 NAPEPLD KRAS VPS4A APPBP2 SELENOI SLC39A7 RNF216 CREBL2 PTPN23 AGRN DENND4B IQSEC1 SRSF11 SLC39A9 HEXA GMNN ARL8A UBN2 ATP1A1 ABCF1 IKBKB BRD2 ZNF367 RAB5C MTR KPNB1 CKB TMEM64 FRAT2 ARRDC3 ASPNAT GTF3C4 HERPUD1 UXS1 RABGAP1 NOL11 DHX33 XPR1 METAP2 SLC23A2 PPIH DYNLL2 STK11IP DUS1L MTMR6 UBXN1 EEIG1 NXF1 TRIM65 TEAD1 ERO1A CPT1B MBTPS1 KRT8 RLF RPS6 PLEKHM1 EIF2AK2 BLOC1S3 HELZ DTX3 RAE1 IGF1R VHL ADAM9 LYPD3 MLF2 GMFB NFIB RC3H2 SRRM2 SART3 LARP4 TRIM28 IMP3 SLC11A2 CDK6 TLE3 MACROH2A1 RBMX PCDHA7 ATP6V0C KANK2 TIMM9 NEMP1 EIF2S1 SQSTM1 GAN TPM3 ASPH IPO5 STOX2 UGP2 LEMD3 IPO4 SDHAF2 USP24 SERTAD2 FHIP2A PHF19 KIF1B PTMS PHTF1 OTUD3 ARCN1 CLTC NUFIP2 STMN1 VAPB MMS19 DST BTN3A1 NMD3 CEBPA TMEM200C KLF7 LY6E KPNA1 LENG8 BAZ1B MAP7 WWC3 LDHB F3 ABHD16A JADE1 PERP XPO1 ARID3B BLZF1 TAPBP BCLAF1 MAP3K7 FSCN1 CIRBP NACA2 RBM34 MKI67 DDX3X INSIG2 PIP4K2A RCAN1 MOSMO NUP205

Column: 12882_2021_2606_MOESM5_ESM.xlsx-DE-miRNA_and_Predicted_TF-Unnamed_1
Caption: used the TransmiR database to predict the upstream TFs of candidate DE-miRNAs (Additional file **5**)  Additional file 5: Supplemental Table S5. Predicted TFs of candidate DE-miRNAs
Genes (131): RUNX1 AR KMT2A AGO2 HDAC4 NFKB1 RXRA FOXP3 TWIST1 REPIN1 TLR2 USF1 SRC RBBP5 RARA GATA1 GNRH1 E2F1 IFNG E2F7 TGFB1 IL1B RELA BCR BRCA1 PTEN E2F2 JUN MYC CDK4 KLF2 LEF1 HDAC2 MYB ETS1 MAX PAX5 ATF4 YAP1 HES5 AKT1 CDKN2A MYCN CEBPA NOTCH3 MITF IRF1 TP63 TEAD1 BRD2 DPF2 GATA2 NR1H2 MYOD1 SNAI2 VDR DDX6 ZEB2 TAL1 KLF4 REST ETS2 BMP4 SPI1 POU5F1 SRF HLF TNFSF12 NOTCH1 RUNX1T1 PRDM1 ITGB3 TP53 TP73 HIF1A PRKCA IRF3 EGR1 STAT3 REL EPAS1 KLF8 STAT1 EED HEY1 RUNX3 ZBTB16 RREB1 JUNB IFNB1 TFAP2A NKX2-5 EGR3 LIN28A AHR HNF4A CREB1 DNMT1 FOXO1 MRTFA HDAC1 EZH2 SP1 STAT6 BCL6 PPARG SMAD4 PAX8 NFE2L2 TNF JAG1 TCF4 NFIA ESR1 CEBPB FOSB YY1 BRD4 MYOCD ZEB1 ATOH8 CAMP EP300 CTNNB1 E2F3 SMAD3 ARNT HOXD10 ELK3 IL6 IRF4
